Paper: PMC2666009
Gene lists read by software from the paper's tables and supplementary files (Rummagene). Names were converted to human gene symbols, whatever the organism studied; row order is not kept.

Column: v1.xml-Table_1-Gene_Symbol
Genes (71): STC1, BDNF, MAL2, UBXN4, SELE, CSF3, CYP1B1, CROT, LCN2, POSTN, SLC26A2, CFB, OXTR, ACKR1, CXCL3, CSF2, G0S2, SOD2, C1S, INHBB, KYNU, UBD, ANGPTL5, ALOX5, PDZK1IP1, CTSS, CXCL2, HAPLN1, COL21A1, CCL23, CXCL6, KRT7, PLA2G4C, CEP126, DRAXIN, IL7R, PRND, PAPLN, PLA1A, CXCL5, CRHBP, CCL3L3, TNFAIP6, C1R, LRRC17, APCDD1L, PLPP3, C3, NHS, SCML1, FAM135A, ITLN1, COL3A1, CLEC4E, TIE1, GNG2, TNIP3, APCDD1, NEURL3, SHISA2, IL1B, MEST, CYTL1, TLR2, CCL8, KIT, ZNF143, SERPINA3, RCSD1, TNFRSF9, EBI3
